Source: Rummagene, which extracts columns of genes from supplementary tables. Genes are given as human symbols even where the study used another organism, and not in the table's order.

Genes (67): ABCA1, AGFG1, ANKRD33B, APBB2, ARHGEF17, ATG2A, ATP13A3, ATP2B1, ATP6V0A1, ATP6V0B, BCKDHA, BNIP5, BRAT1, BRD4, C3AR1, CAV1, CD300LB, CD82, CDC42BPG, CLEC7A, COL13A1, DCBLD2, DCUN1D1, DCUN1D3, FBXL2, FMNL1, FN1, GALC, GDF15, GPC4, HPD, HSD17B13, IRAK3, IRF6, LASP1NB, LIMS3, LIMS4, MAP3K2, MNMIP1, NBN, NME9, OLR1, OR5AN1, PLEKHB2, PLPP3, PUS10, RAPGEFL1, RBPJ, REC8, RHOQ, RICTOR, RNF31, SCUBE1, SDC2, SERPINE1, SH2D3A, SKIL, SLC16A6, SLC31A1, SLC7A11, STARD10, TMEM170B, TNFRSF12A, TNIP1, TPCN2, ULK1, UNC119
Column: KEPI_A_2408843_SM4932.xlsx-TableS6-Supplementary_Table_6_Down-regulated_genes; KEPI_A_2408843_SM4932.xlsx-TableS6-Unnamed_1

Genes (139): ABCA3, ABHD14A, ABLIM2, ACE, ACOT4, AJM1, ANKRD31, ANKS6, APOBEC3D, ATL1, AUTS2, B3GAT1, BCL7A, BICD1, BLNK, C12orf75, C1orf21, C4orf50, CACNA2D2, CADM1, CARD11, CARNS1, CCDC136, CCL5, CD2, CD3D, CD3E, CD72, CD79A, CD79B, CD8A, CD8B, CD8B2, CDC25B, CELSR2, COL6A2, CORO2B, DNASE1L3, DOCK9, DPF3, DTHD1, EVL, F2R, FCGBP, FCRL1, FCRL2, FCRL6, FGFBP2, FRMPD3, GDF11, GLB1L2, GNAO1, GNLY, GZMH, GZMM, H2AC21, H2BC8, HAGHL, HLA-DOA, HOPX, HOXC4, HSF5, ITPRIPL1, JHY, KIAA1671, KIF21A, KIR3DL2, KLRD1, LAG3, LARGE1, LARGE2, LLGL2, LOC124903372, MAF, MATK, MMP11, MSC, MT1E, MYO1D, MYO3B, MYO6, NCALD, NKG7, NLRC3, NUAK1, NUGGC, P2RX5, PAX5, PCDH9, PDZD4, PHC1, PLCH2, POGLUT3, POU2AF1, PPP2R2B, PRKCQ, PRKN, PTCH1, PTPRK, PTPRM, PYHIN1, RAB11FIP5, RCAN2, RDH16, REXO4, RGS9, RHOB, RLN1, SAMD3, SCD5, SEMA4F, SETBP1, SGCD, SGSM1, SH2D2A, SLC1A7, SLC25A4, SNX25, ST8SIA1, STAMBPL1, SYTL2, TBC1D19, TBX21, TGFBR3, THEMIS, TIGD5, TM7SF2, TMPRSS3, TNIP3, TPRG1, TSEN54, TTC16, VCAM1, ZFYVE28, ZNF365, ZNF683, ZNF80, ZNF831, ZNF853
Column: KEPI_A_2408843_SM4931.xlsx-TableS5-Supplementary_Table_5_Up-regulated_genes

Genes (138): ABCA3, ABHD14A, ABLIM2, ACE, ACOT4, AJM1, ANKRD31, ANKS6, APOBEC3D, ATL1, AUTS2, B3GAT1, BCL7A, BICD1, BLNK, C12orf75, C1orf21, C4orf50, CACNA2D2, CADM1, CARD11, CARNS1, CCDC136, CCL5, CD2, CD3D, CD3E, CD72, CD79A, CD79B, CD8A, CD8B, CD8B2, CDC25B, CELSR2, COL6A2, CORO2B, DNASE1L3, DOCK9, DPF3, DTHD1, EVL, F2R, FCGBP, FCRL1, FCRL2, FCRL6, FGFBP2, FRMPD3, GDF11, GLB1L2, GNAO1, GNLY, GZMH, GZMM, H2AC21, H2BC8, HAGHL, HLA-DOA, HOPX, HOXC4, HSF5, ITPRIPL1, JHY, KIAA1671, KIF21A, KIR3DL2, KLRD1, LAG3, LARGE1, LARGE2, LLGL2, MAF, MATK, MMP11, MSC, MT1E, MYO1D, MYO3B, MYO6, NCALD, NKG7, NLRC3, NUAK1, NUGGC, P2RX5, PAX5, PCDH9, PDZD4, PHC1, PLCH2, POGLUT3, POU2AF1, PPP2R2B, PRKCQ, PRKN, PTCH1, PTPRK, PTPRM, PYHIN1, RAB11FIP5, RCAN2, RDH16, REXO4, RGS9, RHOB, RLN1, SAMD3, SCD5, SEMA4F, SETBP1, SGCD, SGSM1, SH2D2A, SLC1A7, SLC25A4, SNX25, ST8SIA1, STAMBPL1, SYTL2, TBC1D19, TBX21, TGFBR3, THEMIS, TIGD5, TM7SF2, TMPRSS3, TNIP3, TPRG1, TSEN54, TTC16, VCAM1, ZFYVE28, ZNF365, ZNF683, ZNF80, ZNF831, ZNF853
Column: KEPI_A_2408843_SM4931.xlsx-TableS5-Unnamed_1

Genes (91): ADRB1, ALDH3B1, ALOX5, AMPD3, ANPEP, ARHGEF25, ASIC1, BAHCC1, BSN, CADPS, CASKIN2, CBX7, CRAMP1, DBH, DGKZ, DNAI1, ELK3, FAM163B, FGR, FOXA1, FZD9, GALR1, GPC2, GPR157, GPR25, HOXA9, HOXB7, HOXB8, HOXD1, HR, HTRA1, IFNLR1, IFT140, IL15, IL6R, INSR, ISL2, ITGA6, ITPKA, KCNA1, KCNS1, KDM2B, KLK10, LIN28A, LIX1L, LRFN3, LTBP3, LTK, LXN, NEFM, NHLRC1, NTSR2, NUDT18, OXT, PAX3, PDK4, PIK3CD, POLR3GL, PRMT8, RAB34, RACGAP1, RANBP17, RCOR2, RPL23A, RPL31, RSPO2, SCG3, SCGN, SDHAF1, SEPTIN8, SHROOM1, SIM1, SLC12A5, SLC35A2, SLC37A1, SOAT1, SPOCK2, STAG3, TBX15, TBX5, TFAP2A, TNFRSF1B, TRAF3IP2, TSEN54, TVP23A, ZBTB18, ZIK1, ZNF416, ZNF549, ZNF629, ZNF804B
Column: KEPI_A_2408843_SM4929.xlsx-TableS3-Supplementary_Table_3_Hyper-methylated_genes

Genes (82): ACE2, AIM2, ANK1, BCL11B, BIRC2, CD3D, CD3G, CD5, CD8A, CD8B, CLIC4, CRTAM, CTPS1, CUTA, DNAJA3, DUSP22, DUSP4, EDN1, EMILIN2, FAM53B, GRAMD2A, GRAP2, HDAC4, HMGA1, HNRNPF, IKZF3, IL23R, IL2RA, IL4, KAT6A, KRTAP5-7, KSR1, LHPP, LPIN2, LRIG1, MAFA, MED27, MIA, MIMS1, MX1, NADSYN1, NDUFA10, NDUFAF8, NFATC1, NMRAL1, OTULIN, PDGFA, PHACTR1, PIR, PKM, PRKAR1B, PTPRCAP, QTMAN, RAPGEF1, RASA2, RASGRP4, RBPJ, RNF4, RPS6KB2, RUNX3, SARAF, SLC25A26, SLC38A10, SLC3A2, SLFNL1, SMIM20, SMIM29, SNRPA, SRPK1, SYNGAP1, TBX19, TC2N, TLR2, TMEM131L, TNIP2, TNRC6B, TRIO, XCL2, ZBTB38, ZC3H3, ZEB2, ZPBP2
Column: KEPI_A_2408843_SM4927.xlsx-TableS4-Supplementary_Table_4_Hypo-methylated_genes

Paper: PMC11451273
